Paper: PMC10870135
Gene lists read by software from the paper's tables and supplementary files (Rummagene). Names were converted to human gene symbols, whatever the organism studied; row order is not kept.

Column: mmc2.xlsx-Limb_training_gene_list-Negative_class
Genes (621): AATF, ABHD14A, ABI1, ACADVL, ACKR1, ACP1, ACR, ACTR2, ADAD1, ADAM12, ADGRG6, ADIPOR1, ADIPOR2, ADSL, AGRP, AIRIM, AKIP1, AKIRIN1, AKR1B10, ALDH9A1, ALKBH3, AMTN, ANAPC13, ANG, ANGPTL7, ANKRD55, ANO6, AP1AR, AP3S1, APEX1, APIP, APOA5, APOF, APPL2, AQP9, AREG, ARMC1, ASB17, ASCC1, ASCC3, ASCL2, ATG12, ATG16L1, ATG5, ATIC, ATP6V0D2, ATPAF2, AURKAIP1, AZIN1, BCAS2, BCAT2, BCL3, BCO1, BCS1L, BDKRB1, BEST2, BLOC1S3, BLOC1S6, BMAL2, BPIFB2, BRF2, BTG2, C12orf71, C16orf54, C18orf21, C1QBP, C1QL2, C8orf33, C8orf76, C8orf82, CAB39, CABP5, CACNB3, CAMP, CBR4, CCDC59, CCL8, CCNL1, CCR7, CCR9, CD2, CD209, CD300LB, CD3D, CDC50A, CDCP1, CDHR3, CDK5RAP1, CDO1, CEBPE, CELF2, CEP63, CFAP68, CHCHD1, CHCHD2, CHD1L, CHLSN, CHURC1, CILP2, CLCNKA, CLEC10A, CLEC6A, CMPK1, COMMD10, COMMD5, COMMD7, COQ4, COQ6, CORO1C, COX16, COX19, COX7A2L, COX8C, CPA5, CPE, CPNE1, CRCP, CRLF3, CRYBA1, CRYBA4, CRYGB, CRYGN, CST3, CTSE, CTSW, CUTA, CXCL10, CXCL9, CXCR2, CXCR6, CYB5D2, DCTN3, DDI2, DDX49, DGKK, DHRS7B, DIS3, DLK1, DMRT3, DNAAF5, DNAJC4, DNLZ, DOK2, DORIP1, DPP7, DTWD1, DUOXA2, EAPP, ECI1, ECI2, ECT2, EEFSEC, EFR3A, EIF2B2, ELAC2, ELMOD3, ELP3, EMC10, EN2, ENDOG, ENDOU, EPX, ERAP1, ERGIC2, ERICH1, ERMAP, ETNPPL, EXOSC1, EXOSC8, FAHD1, FAM162A, FAM174A, FAM216A, FBXW5, FCN1, FCRL6, FETUB, FEZ2, FGD2, FGF22, FIS1, FKBPL, FOXR1, FPGT, FRA10AC1, FUT1, FUT4, G0S2, GAA, GADD45B, GALK2, GALNT1, GALR2, GCSAM, GFER, GFI1, GLMN, GLO1, GNAT1, GNAT2, GNG12, GNL3, GNPDA1, GOSR2, GP1BA, GP5, GPANK1, GPHA2, GPR108, GPR174, GPR34, GRSF1, GSTM4, GSTO1, GTPBP8, GZMH, HAX1, HIGD1A, HINT2, HJURP, HLA-DMA, HTATIP2, ICOS, IDH3B, IFNAR1, IKBKB, IL22RA2, IL23A, IL2RG, IL33R, IMP3, IPO7, IRX3, ISL1, ISOC2, ITFG1, ITGB7, ITPA, JMJD4, JMJD8, JOSD2, KHDC3L, KLHL10, KLHL25, KLKB1, KRT39, LAMTOR5, LAX1, LENG1, LEPROTL1, LGALS12, LHFPL2, LHX3, LINGO4, LMOD2, LONP2, LPP, LRP2, LRRC10, LRRC28, LRRC40, LRRC59, LRRFIP2, LSM10, LSM2, LSM3, LTA4H, LTB, LY6G6F, LY9, LYRM1, MAB21L3, MAD2L1BP, MAGEA10, MAGOHB, MALSU1, MAN2B2, MAN2C1, MAVS, MBD4, MBL2, MCEMP1, MCM7, MCPH1, ME2, MED1, MED11, METAP2, METTL25B, METTL2A, MFRP, MFSD12, MGMT, MIB1, MICU1, MIF4GD, MIIP, MLLT11, MLXIPL, MMAA, MMD, MMP9, MNAT1, MPG, MPPE1, MPV17L2, MRM1, MRPL11, MRPL13, MRPL14, MRPL15, MRPL21, MRPL24, MRPL28, MRPL3, MRPL4, MRPL43, MRPL44, MRPL46, MRPL50, MRPL52, MRPS10, MRPS12, MRPS14, MRPS2, MRPS26, MRPS35, MRRF, MSH3, MSRA, MSRB2, MT1B, MTFR1, MUCL3, MVD, MYBBP1A, MYF5, MYMK, N4BP2L2, NARF, NBN, NDUFA6, NDUFA7, NDUFB2, NDUFB3, NDUFB6, NEIL2, NEK4, NIF3L1, NINJ1, NIT2, NKG7, NKX6-2, NME2, NME3, NME6, NMRK1, NOB1, NOC2L, NOL7, NR1H2, NR1H3, NRN1L, NSA2, NSUN5, NSUN6, NSUN7, NUBP1, NUDT14, NUDT22, NXPE4, OCSTAMP, OGFOD1, OGG1, OPN4, ORM1, ORMDL3, OVCA2, OXNAD1, P2RY1, P2RY10, PADI4, PANX3, PARP12, PCDHA11, PCID2, PCP2, PCYOX1, PDCD2, PDGFD, PECAM1, PELI1, PHF11, PHKB, PHLDA1, PHPT1, PIDD1, PITRM1, PLA2G2C, PLA2G2F, PLGRKT, PMF1, PMS1, POGLUT1, POLM, POLR1C, POLR2E, POLR2G, POLR2K, POLR2L, POP5, POTEA, POU3F4, PPA2, PPAN, PPBP, PPID, PPP1R13L, PRADC1, PRDM9, PRDX1, PRDX6, PRKRIP1, PROK1, PRPSAP1, PRRC1, PRSS41, PSAPL1, PSENEN, PSME3, PSMF1, PSMG2, PTCD3, PTGFR, PTP4A1, PTPN20, PTRH1, PTRHD1, PTX3, PUSL1, RAB11A, RAB11FIP2, RAB44, RAB7B, RABEPK, RARA, RASGRP1, RBM34, RCOR1, RDH14, RETN, RFNG, RGS9BP, RHBDD1, RHOB, RHOT2, RIOK1, RLIG1, RLN1, RMDN1, RNF114, RNF138, RNF181, RNH1, RNPEP, RPA1, RPA3, RPAIN, RRP36, RRP8, RSU1, S100A5, SASH1, SAT2, SBK2, SCARA3, SCFD2, SCGB3A2, SCT, SDAD1, SDHAF2, SDR39U1, SECISBP2, SEMA3B, SEPTIN6, SERGEF, SETD6, SH2D1A, SH3GL1, SIRT5, SIT1, SLAMF8, SLBP, SLC25A39, SLC25A47, SLC34A1, SLC35A1, SLC35E3, SLC39A2, SLC41A3, SLC46A3, SLC9D1, SLFN14, SLIRP, SMCO3, SMIM8, SMPD3, SNAPC5, SNRNP35, SNRNP48, SNUPN, SNX2, SOWAHB, SOX1, SOX3, SRA1, SRD5A2, SRP72, SRPX, SRRD, SSNA1, SSR1, STOML1, STX6, STX8, SUCLG2, SYPL1, TAF8, TAF9, TAPBP, TATDN1, TBCC, TBL1XR1, TCEANC2, TESPA1, TEX264, TFAM, TFB1M, THADA, THBS2, THTPA, THUMPD3, TICAM1, TIFAB, TIMCC, TIMD4, TIMM10, TIMMDC1, TLCD2, TLR8, TMED1, TMED5, TMEM106C, TMEM114, TMEM129, TMEM186, TMEM222, TMEM230, TMEM242, TMEM59, TMEM69, TMX1, TNFAIP1, TNFRSF17, TNFRSF18, TNIK, TOR1AIP2, TOR3A, TPMT, TPRG1L, TPSAB1, TRA2A, TRAM1, TRAPPC2L, TREML2, TRHR, TRIM65, TSC22D3, TSFM, TSPO2, TSPYL1, TSR1, TSTD2, TXN2, U2AF1L4, UBE2G1, UBXN2A, UCHL3, UCKL1, UQCC4, VGLL2, VMA12, VMP1, VPREB1, VPREB3, VRK3, WDR41, WDR55, WDR5B, WFDC13, WNT8B, XCL1, XCR1, YES1, YIPF5, YTHDF3, ZBTB35, ZC3H11D, ZC3H12A, ZC3HC1, ZDHHC4, ZFAND1, ZFAND6, ZFAT, ZFYVE19, ZNF226, ZNF277, ZNF688, ZNF76, ZSCAN21, ZSWIM1

Column: mmc2.xlsx-Limb_training_gene_list-Positive_class
Genes (86): ALDH1A2, ARHGAP31, BBS12, BBS5, BBS7, BBS9, BHLHA9, BMP2, BMP4, BMPR1B, BRCA2, BRIP1, CCND2, CKAP2L, COL2A1, DDX59, DLX5, DOCK6, DVL1, EBP, EOGT, ERCC4, ESCO2, FANCB, FANCF, FGD1, FGF10, FGFR1, FGFR2, FIG4, FLNA, FRAS1, FREM2, FZD2, GDF5, GLI1, GLI2, GLI3, GNAS, GPC3, GRIP1, HOXA13, HOXD13, IHH, LMBR1, LMX1B, LRP4, MEGF8, MKS1, MYCN, NIPBL, NOG, NOTCH1, PDE3A, PITX1, PORCN, PTHLH, RAB23, RBM8A, RBPJ, RECQL4, ROR2, SALL1, SALL4, SEMA3D, SF3B4, SFRP4, SLC26A2, SLX4, SMC1A, SMC3, SMO, SMOC1, TBX3, TBX4, TBX5, TFAP2B, TMEM67, TP63, TRPS1, TTC8, UBE2T, WNT5A, WNT7A, ZIC3, ZSWIM6

Column: mmc2.xlsx-Heart_training_gene_list-Negative_class
Genes (1821): AAR2, AARS1, AARSD1, AASDHPPT, AATF, ABCB10, ABCF1, ABCF2, ABCF3, ABHD10, ABHD14A, ABHD16A, ABHD4, ABI1, ABITRAM, ABRAXAS2, ABT1, ACAP3, ACBD3, ACBD6, ACLY, ACOT13, ACOT8, ACOT9, ACOX3, ACP1, ACSL3, ACSS2, ACTR10, ACTR1B, ACTR5, ACTR8, ADCK2, ADI1, ADIPOR2, ADO, ADPRM, ADPRS, AFG2B, AIRIM, AK3, AKAP8, AKIP1, AKR1A1, AKR7A2, AKT1S1, AKTIP, ALDH9A1, ALG5, ALKBH1, ALKBH2, ALKBH3, AMD1, ANAPC10, ANAPC11, ANAPC13, ANAPC15, ANAPC16, ANAPC5, ANKHD1, ANKRD10, ANKRD39, ANKRD46, ANTKMT, ANXA6, ANXA7, AP3M1, AP3S1, AP3S2, AP5M1, APEH, APEX1, APIP, APOOL, APPL2, ARF6, ARFGAP2, ARFGAP3, ARFIP1, ARFRP1, ARHGEF40, ARL1, ARL14EP, ARL5A, ARL6IP4, ARL8B, ARLN, ARMC10, ARMC6, ARMC7, ARMCX3, ARMCX5, ARMH3, ARPC5L, ARPIN-AP3S2, ASB1, ASB6, ASB8, ASCC3, ASNSD1, ATE1, ATF1, ATF4, ATG101, ATG12, ATG2A, ATG2B, ATG3, ATG4D, ATL2, ATMIN, ATOX1, ATP5F1C, ATP5F1D, ATP5IF1, ATP5MC2, ATP5MC3, ATP5MF, ATP5MF-PTCD1, ATP5MG, ATP5PB, ATP5PD, ATP5PF, ATP5PO, ATP6V0C, ATP6V0E1, ATP6V1C1, ATP6V1D, ATP6V1F, ATP6V1G1, ATP6V1H, ATPSCKMT, ATRAID, ATXN7L3B, AUP1, AURKAIP1, AZI2, B4GALT3, BABAM2, BACC1, BAD, BAG1, BAG4, BBLN, BCAP29, BCAS2, BCCIP, BCL2L13, BCL2L2-PABPN1, BCLAF1, BFAR, BIRC2, BIVM-ERCC5, BLMH, BLOC1S1, BLOC1S2, BLOC1S4, BLTP2, BLTP3B, BLZF1, BMI1, BNIP1, BNIP2, BOD1, BOLA1, BORCS6, BORCS8, BPNT1, BPNT2, BRD9, BRF2, BRMS1, BSDC1, BSG, BUD23, C10orf88, C11orf24, C11orf58, C14orf119, C18orf21, C18orf32, C19orf53, C1orf122, C1orf174, C1orf50, C1orf52, C2orf76, C3orf38, C5orf15, C6orf120, C6orf47, C6orf89, C8orf33, C8orf76, C8orf82, C9orf78, CAB39, CALCOCO2, CALU, CAPN7, CAPNS1, CARD19, CARS1, CASC3, CASP3, CASP7, CASP9, CBR4, CBX3, CC2D1B, CCDC12, CCDC124, CCDC127, CCDC137, CCDC149, CCDC25, CCDC32, CCDC51, CCDC59, CCDC71, CCDC86, CCDC92, CCNB1IP1, CCNDBP1, CCNG1, CCNH, CCNL2, CCNQ, CCPG1, CD63, CD82, CD99L2, CDC123, CDC16, CDC27, CDC50A, CDIPT, CDK2AP1, CDK5RAP1, CDK9, CDS2, CEBPG, CEBPZ, CEP20, CERK, CERS2, CFAP298, CFAP410, CFAP68, CFAP97, CHCHD1, CHCHD3, CHCHD4, CHCHD5, CHCHD7, CHID1, CHLSN, CHMP2A, CHMP4A, CHMP5, CHPT1, CHRAC1, CHST12, CHURC1, CIAO1, CIAO2A, CIAO2B, CIAO3, CILK1, CINP, CIRSR, CISD1, CISD3, CLK3, CLNS1A, CLPTM1L, CLTB, CMAS, CMC1, CMC2, CNIH4, CNNM3, CNST, COA1, COA4, COA7, COA8, COMMD1, COMMD10, COMMD3, COMMD5, COMMD6, COMMD7, COMMD9, COPG1, COPS7A, COPS7B, COPS9, COQ10B, COQ8B, COX11, COX19, COX5B, COX6C, COX7A2, COX7A2L, COX7C, CPNE1, CPNE3, CPSF2, CPSF4, CPTP, CRCP, CREB3, CREBZF, CREG1, CRLS1, CRNKL1, CRY2, CSNK1G3, CSTF2T, CTDSP2, CTNNBIP1, CTNNBL1, CUEDC2, CUTA, CWC22, CWC25, CYB5B, CYB5D2, CYREN, CZIB, DAD1, DAGLB, DAP3, DARS1, DCAF11, DCAF12, DCAF13, DCAKD, DCTD, DCTN3, DCTN5, DCTN6, DCTPP1, DCUN1D4, DDX10, DDX18, DDX19B, DDX23, DDX27, DDX47, DDX49, DDX54, DDX56, DEF8, DEK, DELE1, DERA, DERL1, DESI1, DEXI, DFFA, DGCR6L, DHRS12, DHRS7B, DHX29, DHX32, DHX33, DHX36, DHX8, DIMT1, DIPK2A, DIS3, DMAC2, DMAC2L, DMAP1, DNAAF5, DNAJA3, DNAJB12, DNAJB9, DNAJC17, DNAJC4, DNAJC8, DNAJC9, DNASE2, DNTTIP1, DNTTIP2, DOHH, DORIP1, DPH2, DPH3, DPH5, DPP7, DPY30, DRAP1, DRG2, DROSHA, DTWD1, DUSP11, DUSP14, DUSP16, DUSP22, DUT, DYNLRB1, DYNLT1, E2F4, E4F1, EAF1, EAPP, EBAG9, EBNA1BP2, ECD, ECH1, ECHDC1, ECI1, ECI2, ECSIT, EDC4, EEF1B2, EEF1E1, EEFSEC, EFCAB14, EFR3A, EID2, EIF1AD, EIF2A, EIF2AK1, EIF2D, EIF3E, EIF3H, EIF3K, EIF3M, EIF4E2, EIF5AL1, EIF6, ELOB, ELP3, ELP6, EMC2, EMC3, EMC6, EMC9, ENOPH1, ENTPD4, ENTPD6, ENTR1, EOLA1, EPRS1, ERG28, ERGIC2, ERGIC3, ERI3, ERICH1, ERLEC1, ESD, ESF1, ESS2, ETFBKMT, ETFRF1, EXD2, EXOC1, EXOC4, EXOSC10, EXOSC4, EXOSC7, FAABTP, FAAP100, FAHD1, FAM114A2, FAM120AOS, FAM120B, FAM162A, FAM168B, FAM174A, FAM177A1, FAM199X, FAM204A, FAM20B, FAM32A, FAM50B, FAM8A1, FASTK, FASTKD4, FASTKD5, FBH1, FBRSL1, FBXL15, FBXL6, FBXW4, FBXW5, FCF1, FCSK, FDX1, FEM1C, FEN1, FEZ2, FGFR1OP2, FICD, FIS1, FIZ1, FKBP3, FKBPL, FLOT1, FLOT2, FMC1-LUC7L2, FNDC3A, FNTB, FOXK2, FPGS, FPGT, FRA10AC1, FTSJ3, FUNDC2, FYRD1, FYTTD1, G3BP1, GABARAP, GABARAPL2, GADD45GIP1, GALK2, GALNT1, GART, GATD3, GBF1, GCC1, GDE1, GEMIN7, GET1, GFOD2, GFUS, GGCT, GHITM, GINM1, GLI4, GLO1, GLRX2, GLRX3, GLTP, GMPR2, GNL2, GNL3, GNPDA1, GNPNAT1, GOLGA1, GOLGA3, GOLGA5, GOLGA7, GOLGB1, GOLM2, GOLPH3, GON7, GOPC, GORASP1, GOSR1, GPANK1, GPAT4, GPATCH4, GPBP1, GPBP1L1, GPN1, GPN2, GPN3, GPR107, GPR108, GPS2, GRINA, GRPEL1, GRSF1, GRWD1, GSTK1, GSTM4, GSTO1, GTF2B, GTF2F1, GTF2F2, GTF2H4, GTF3A, GTF3C3, GTF3C5, GTF3C6, GTPBP10, GTPBP8, GUK1, H1-10, H2AX, H2AZ2, HACL2, HAGH, HARS1, HAUS3, HAUS4, HBP1, HBS1L, HDAC3, HDDC3, HDGF, HDHD3, HDHD5, HDLBP, HEATR5A, HEBP1, HECTD3, HEMK1, HEXD, HGS, HIBADH, HIGD1A, HIGD2A, HIKESHI, HINT2, HMG20A, HMGN3, HMGXB4, HMOX2, HPF1, HS1BP3, HSBP1, HSCB, HSD17B12, HSPA14, HSPBP1, HUS1, IAH1, IARS1, IBTK, ICE2, IDE, IDH3G, IDI1, IFNAR1, IMMT, IMP3, IMP4, INO80E, INSIG2, INTS11, INTS4, IPO8, IRGQ, ISOC2, IST1, ITFG1, ITGB1BP1, ITPKC, JKAMP, JMJD4, JMJD8, JOSD2, JTB, KARS1, KBTBD4, KBTBD7, KCTD20, KCTD21, KCTD6, KHNYN, KIAA1143, KIAA1191, KIAA1586, KIAA2013, KICS2, KLC4, KLHDC2, KLHL25, KLHL8, KRCC1, KRR1, KTI12, KTN1, KXD1, L3MBTL2, LACTB, LAMTOR4, LAMTOR5, LAP3, LAPTM4A, LENG1, LEPROT, LETMD1, LGALSL, LHPP, LIG3, LIN7C, LINS1, LMF2, LNPK, LNX2, LONP2, LRRC14, LRRC28, LRRC40, LRRC42, LRRC57, LRRC59, LRRFIP2, LSG1, LSM1, LSM10, LSM14A, LSM2, LSM3, LSM4, LSM5, LSM7, LTAP1, LTV1, LYRM1, LYSMD1, LYSMD3, LYSMD4, M6PR, MACF1, MAD2L1BP, MAEA, MAGED1, MAGEF1, MALSU1, MAN1A2, MAN2A2, MAN2B2, MAN2C1, MAP2K5, MAPK6, MAPK9, MAPKAPK5, MAT2B, MAVS, MBD2, MBD4, MCAT, MCM7, MCRS1, MDC1, MDP1, ME2, MEAF6, MED10, MED11, MED16, MED20, MED21, MED24, MED29, MED31, MED4, MED6, MED7, MED8, METAP1, METAP2, METRN, METTL14, METTL16, METTL17, METTL18, METTL21A, METTL25B, METTL26, METTL2A, METTL2B, METTL3, MFAP3, MFN1, MFSD11, MFSD12, MGRN1, MGST3, MIA2, MICALL1, MICOS13, MID1IP1, MIDN, MIEN1, MIER1, MIF4GD, MIGA2, MIIP, MIMS2, MINDY1, MIS12, MITD1, MKLN1, MKNK1, MKRN2, MLST8, MMS19, MMUT, MNAT1, MON1A, MPG, MPND, MPPE1, MPV17L2, MRFAP1, MRFAP1L1, MRI1, MRM1, MRM2, MRM3, MRPL1, MRPL10, MRPL11, MRPL13, MRPL14, MRPL15, MRPL16, MRPL17, MRPL18, MRPL19, MRPL2, MRPL20, MRPL21, MRPL22, MRPL23, MRPL24, MRPL27, MRPL28, MRPL30, MRPL32, MRPL33, MRPL35, MRPL36, MRPL37, MRPL38, MRPL4, MRPL40, MRPL42, MRPL43, MRPL45, MRPL46, MRPL47, MRPL48, MRPL49, MRPL50, MRPL51, MRPL52, MRPL53, MRPL54, MRPL55, MRPL57, MRPL58, MRPL9, MRPS10, MRPS11, MRPS12, MRPS15, MRPS17, MRPS18A, MRPS18B, MRPS18C, MRPS21, MRPS26, MRPS27, MRPS30, MRPS31, MRPS33, MRPS35, MRPS5, MRPS6, MRPS9, MRRF, MRS2, MSANTD3, MSRA, MSRB2, MTA2, MTCH2, MTDH, MTERF2, MTERF3, MTERF4, MTFR1, MTFR1L, MTIF3, MTMR3, MTMR6, MTRFR, MUL1, MUS81, MYBBP1A, MYG1, MYL12B, MYNN, MYPOP, MZF1, MZT2A, MZT2B, N4BP1, N4BP2L2, NAA20, NAA38, NAA50, NAA60, NACA, NACC2, NAE1, NAPA, NARF, NARS1, NAT10, NAXE, NBR1, NCAPH2, NCBP2, NCK1, NCKIPSD, NDUFA3, NDUFA5, NDUFB2, NDUFB4, NDUFB5, NDUFB6, NDUFB7, NDUFC1, NDUFC2-KCTD14, NDUFS5, NEIL2, NEK4, NELFB, NELFCD, NELFE, NENF, NFATC2IP, NFKBIB, NFX1, NFYB, NFYC, NGDN, NGRN, NIF3L1, NIFK, NINJ1, NIP7, NIT1, NIT2, NKAPD1, NKIRAS2, NMD3, NME1-NME2, NME3, NME6, NOA1, NOAZFP, NOB1, NOC2L, NOL10, NOL11, NOL12, NOL7, NOL8, NOLC1, NOM1, NOP14, NOP16, NOP58, NOP9, NOPCHAP1, NR1H2, NR2C1, NR2C2AP, NRDE2, NSA2, NSFL1C, NSMCE1, NSMCE3, NSMCE4A, NSRP1, NSUN5, NSUN6, NT5C, NT5DC1, NTAN1, NTMT1, NTPCR, NUB1, NUBP1, NUBP2, NUCB1, NUDCD1, NUDCD2, NUDT14, NUDT2, NUDT22, NUDT3, NUDT9, NUP42, NUP54, NXT1, OAZ1, OAZ2, OCEL1, OCIAD1, OGFOD1, OGFOD3, OGFR, OLA1, ORMDL1, ORMDL2, OSGIN2, OXA1L, OXNAD1, PABIR1, PACSIN2, PAF1, PAGR1, PAICS, PAK1IP1, PANK3, PARL, PARP1, PARP3, PARP9, PBDC1, PCID2, PCM1, PCNX4, PCSK7, PCYOX1, PDAP1, PDCD2, PDCD5, PDCD6, PDE12, PDK2, PDLIM5, PDZD11, PEBP1, PEDS1, PEF1, PELO, PEX11A, PFDN2, PFDN4, PFDN5, PGAM5, PGLS, PGP, PGPEP1, PHACTR4, PHAX, PHB2, PHF10, PHPT1, PHRF1, PICK1, PIGX, PIH1D1, PIK3C3, PIK3R4, PINX1, PIP5K1A, PITHD1, PITPNB, PLA2G12A, PLBD2, PLEKHA1, PLEKHJ1, PLGRKT, PLIN3, PLPBP, PMF1, PNN, PNO1, PNRC2, POLD2, POLDIP2, POLDIP3, POLE3, POLE4, POLK, POLL, POLM, POLR1E, POLR1H, POLR2B, POLR2C, POLR2D, POLR2E, POLR2F, POLR2G, POLR2H, POLR2I, POLR2J, POLR2K, POLR2L, POLR3C, POLR3E, POM121, POM121C, POP4, POP5, POP7, PPA1, PPAN, PPARA, PPHLN1, PPID, PPIH, PPIL4, PPP1R11, PPP2CB, PPP4C, PPP4R2, PPP6R2, PPWD1, PRADC1, PRDM4, PRDX2, PRDX3, PRDX5, PRDX6, PREB, PRELID3B, PREP, PRKAA1, PRKAB1, PRKAG1, PRKRIP1, PRORP, PRPF18, PRPF40A, PRPSAP1, PRR14, PRRC1, PRUNE1, PSKH1, PSMA2, PSMB6, PSMC4, PSMD10, PSMD5, PSMD7, PSMD8, PSMD9, PSME1, PSME3IP1, PSMF1, PSMG3, PSMG4, PTCD1, PTGES2, PTGR3, PTPMT1, PTRH1, PTRHD1, PURB, PUSL1, PWP1, PWP2, PXMP4, PYM1, PYURF, QNG1, QTRT1, R3HCC1, RAB21, RAB22A, RAB2B, RAB40C, RAB4A, RAB5A, RAB5B, RAB5IF, RABEPK, RABGEF1, RABGGTA, RABGGTB, RAD1, RAD17, RALBP1, RALY, RANBP6, RANGAP1, RARS1, RBAK, RBFA, RBIS, RBM12B, RBM18, RBM19, RBM23, RBM34, RBM7, RBMXL1, RCAN1, RCHY1, RCN2, RDH14, REEP3, REEP5, REPIN1, RER1, RETREG2, RETREG3, REX1BD, RFC5, RFK, RFNG, RGP1, RHBDD1, RHBDD3, RHOT2, RIC8A, RIOK1, RIOK2, RIOK3, RITA1, RLIG1, RMDN1, RMDN3, RMI1, RMND5B, RMP64, RNASEK, RNF10, RNF115, RNF121, RNF14, RNF141, RNF167, RNF181, RNF185, RNF187, RNF25, RNF34, RNF5, RNF7, RNH1, RNPEP, ROMO1, RPA2, RPA3, RPAIN, RPAP3, RPF1, RPF2, RPL26L1, RPL36AL, RPL7L1, RPN1, RPP25L, RPP30, RPP38, RPRD1B, RPS19BP1, RPS27L, RPS6KB2, RPUSD3, RRAGA, RRN3, RRP1, RRP36, RRP8, RRS1, RSAD1, RSL1D1, RTCA, RTF2, RTL10, RTL8A, RTN4, RTRAF, RUFY1, RWDD3, RXYLT1, SAMD1, SAMD8, SAMM50, SAP18, SAP30, SAP30BP, SAP30L, SAR1A, SARAF, SAT2, SAV1, SCAMP2, SCAMP3, SCAND1, SCAP, SCFD2, SCNM1, SCOC, SCRN3, SCYL3, SDAD1, SDCBP, SDE2, SDF2, SDHAF4, SDR39U1, SEC11A, SEC13, SEC16A, SEC22B, SEC22C, SEC23IP, SEC24A, SEC61B, SEH1L, SELENOH, SELENOK, SELENOO, SELENOS, SELENOT, SENP6, SERF2, SERGEF, SERINC1, SETD3, SETD6, SETD7, SF3B6, SGSM3, SH3BP5L, SHARPIN, SHLD2, SIKE1, SIRAL1, SIRT2, SIRT3, SIRT5, SIRT6, SIVA1, SKIC8, SKP1, SLC15A4, SLC20A1, SLC25A39, SLC25A44, SLC30A5, SLC33A2, SLC35A4, SLC35B1, SLC35B2, SLC35E1, SLC35E3, SLC35F5, SLC35H1, SLC39A1, SLC39A3, SLC39A7, SLC41A3, SLC46A3, SLC48A1, SLC49A4, SLC60A2, SLC61A1, SLC66A1, SLC66A2, SLC71A2, SLC9D1, SLF2, SLIRP, SLTM, SMC5, SMG5, SMIM12, SMIM29, SMIM8, SMNDC1, SMUG1, SNAP47, SNAPC3, SNAPC5, SNAPIN, SNF8, SNRNP25, SNRNP27, SNRNP35, SNRNP48, SNRPA, SNRPB2, SNUPN, SNX13, SNX17, SNX19, SNX25, SNX3, SNX4, SNX5, SNX6, SOCS4, SPAG7, SPCS1, SPNS1, SPPL2B, SPRYD3, SPRYD7, SPSB3, SREBF2, SREK1IP1, SRM, SRP19, SRP68, SRP9, SRPRB, SRR, SRRD, SRSF10, SRSF11, SS18L2, SSB, SSNA1, SSR1, STAM2, STARD3, STK16, STN1, STOM, STOML1, STOML2, STRIP1, STX10, STX17, STX4, STX8, STXBP3, STYXL1, SUCLG2, SUGT1, SUMO3, SUN2, SUPT4H1, SUPT7L, SURF6, SVBP, SYAP1, SYF2, SYNJ2BP, SYNJ2BP-COX16, SYPL1, SYS1, SZRD1, TAB1, TADA1, TADA3, TAF11, TAF1D, TAF8, TAF9, TAMM41, TANGO6, TARS1, TASOR2, TATDN1, TATDN2, TAX1BP1, TBC1D1, TBC1D14, TBC1D15, TBCA, TBCB, TBCC, TBCCD1, TCAIM, TCEANC2, TCF25, TDRD3, TEF, TEFM, TENT2, TENT4A, TEX2, TEX261, TEX264, TFB1M, TFB2M, TFCP2, TFIP11, TFPT, TGOLN2, THADA, THAP3, THAP4, THAP5, THAP7, THOC5, THOC7, THOP1, THTPA, THUMPD3, THYN1, TIGD5, TIGD6, TIMCC, TIMM10, TIMM10B, TIMM13, TIMM17A, TIMM17B, TIMM21, TIMM44, TIMM8B, TIMM9, TJAP1, TM2D1, TM2D2, TM2D3, TM9SF1, TMBIM1, TMBIM4, TMBIM6, TMED1, TMED4, TMED5, TMED7, TMED9, TMEM101, TMEM106C, TMEM128, TMEM129, TMEM134, TMEM141, TMEM147, TMEM14B, TMEM14C, TMEM161A, TMEM168, TMEM177, TMEM179B, TMEM18, TMEM184C, TMEM186, TMEM187, TMEM192, TMEM203, TMEM205, TMEM214, TMEM219, TMEM222, TMEM223, TMEM230, TMEM242, TMEM250, TMEM256, TMEM258, TMEM263, TMEM33, TMEM41A, TMEM41B, TMEM42, TMEM50A, TMEM50B, TMEM59, TMEM62, TMEM69, TMEM87A, TMEM9, TMEM94, TMEM9B, TMF1, TMUB1, TMUB2, TMX1, TMX4, TNIP1, TNKS2, TOLLIP, TOMM20, TOMM5, TOMM7, TOR1AIP2, TOR1B, TOR3A, TPCN1, TPD52L2, TPGS1, TPRA1, TPRG1L, TRA2A, TRAP1, TRAPPC1, TRAPPC13, TRAPPC3, TRIAP1, TRIM26, TRIM56, TRIM65, TRIR, TRMT112, TRMT2A, TRNAU1AP, TRPC4AP, TRPT1, TRUB2, TSG101, TSLIG1, TSLIG2, TSLIG3A, TSNAX, TSPAN17, TSPAN31, TSR1, TSR3, TSSC4, TSTD2, TTC1, TTC32, TTC33, TTC4, TTC7B, TTC9C, TTI1, TUBA1C, TUBD1, TUT1, TVP23B, TXNDC11, TXNDC12, TXNDC17, TXNDC9, TXNL4B, TXNRD1, TYW1, TYW2, U2AF1L4, UBA3, UBC, UBE2B, UBE2D3, UBE2D4, UBE2E3, UBE2G2, UBE2NL, UBE2V1, UBE2V2, UBE2W, UBL4A, UBL5, UBL7, UBOX5, UBTD1, UBXN2A, UBXN4, UBXN6, UCHL3, UCHL5, UCK1, UCKL1, UEVLD, UFL1, ULK3, UNC50, UPRT, UQCC3, UQCC4, UQCR10, URGCP, URI1, URM1, USE1, USF1, USP10, USP14, USP16, USP38, USP39, USP4, UTP11, UTP14C, UTP23, UTP25, UTP3, UTP4, UTP6, UXS1, UXT, VAMP3, VAMP5, VAPA, VCF2, VEZT, VIRMA, VPS25, VPS26A, VPS26C, VPS28, VPS35L, VPS36, VPS52, VPS72, VRK2, VRK3, VTA1, VTI1A, VTI1B, WASHC5, WBP1L, WBP4, WDR12, WDR24, WDR25, WDR3, WDR41, WDR46, WDR55, WDR59, WDR5B, WDR6, WDR70, WDR74, WDR75, WDR77, WDR83OS, WDR89, WRNIP1, XPNPEP1, YARS1, YIF1A, YIPF1, YIPF3, YIPF4, YJU2, YJU2B, YKT6, YRDC, ZBED6, ZBED8L, ZBTB10, ZBTB14, ZBTB25, ZBTB39, ZBTB45, ZBTB5, ZBTB6, ZC3H10, ZCCHC10, ZCCHC3, ZCCHC7, ZCCHC9, ZCRB1, ZDHHC16, ZDHHC2, ZDHHC3, ZDHHC4, ZFAND1, ZFAND2B, ZFAND6, ZFPL1, ZFTRAF1, ZFYVE1, ZFYVE19, ZGPAT, ZHX2, ZMAT2, ZMAT3, ZMAT5, ZNF121, ZNF134, ZNF138, ZNF143, ZNF174, ZNF181, ZNF189, ZNF195, ZNF197, ZNF207, ZNF22, ZNF226, ZNF232, ZNF274, ZNF277, ZNF280D, ZNF3, ZNF32, ZNF33A, ZNF343, ZNF347, ZNF37A, ZNF394, ZNF397, ZNF398, ZNF410, ZNF414, ZNF419, ZNF438, ZNF446, ZNF48, ZNF480, ZNF491, ZNF506, ZNF507, ZNF518A, ZNF526, ZNF561, ZNF574, ZNF576, ZNF580, ZNF593, ZNF598, ZNF620, ZNF622, ZNF623, ZNF639, ZNF641, ZNF649, ZNF655, ZNF664, ZNF668, ZNF688, ZNF7, ZNF706, ZNF721, ZNF740, ZNF76, ZNF764, ZNF814, ZNF830, ZNF91, ZNHIT1, ZNRD2, ZPR1, ZSCAN21, ZSCAN29, ZSCAN32, ZSWIM1, ZSWIM7, ZW10, ZXDA

Column: mmc2.xlsx-Heart_training_gene_list-Positive_class
Genes (36): ACTG1, BFSP2, COL10A1, COMP, CRX, CRYAA, CRYBA1, CRYBA4, CRYBB1, DLL4, FOXC2, FOXF1, GDF5, GFAP, GJC2, GRHL3, GUCY2C, HOXA13, HSF4, IHH, KBTBD13, KCNA2, KCNJ11, KCNT1, MNX1, NKX2-1, NKX2-5, NODAL, PHOX2B, PITX3, PTHLH, SCN11A, SCN1B, SCN4A, TBX1, TBX4
